Source: Rummagene, which extracts columns of genes from supplementary tables. Genes are given as human symbols even where the study used another organism, and not in the table's order.

Genes (5): SCN5A DPP4 PTGS2 ADRB2 AR
Column: fphar-13-984611.nxml--Target
Caption: luteolin (Table 4), and the core targets were PTGS2, SCN5A, ADRB2, AR, and DPP4 (**Table 5**)  The node characteristic parameters of the main targets in the compound-target networkPTGS2SCN5AADRB2ARDPP4

Paper: PMC9437263
